Paper: PMC11033422
Source: Rummagene, which extracts columns of genes from supplementary tables. Genes are given as human symbols even where the study used another organism, and not in the table's order.

Column: Table_1.xlsx-Table_S1-Unnamed_1
Genes (10): CD226, TIGIT, EOMES, CCR7, HAVCR2, IL7R, KLRG1, NCAM1, CD8A, CD160
